Paper: PMC6785895 (part 2 of 3)
Source: Rummagene, which extracts columns of genes from supplementary tables. Genes are given as human symbols even where the study used another organism, and not in the table's order.

Column: 13148_2019_725_MOESM3_ESM.xlsx-Supporting_data2_DMRs_of_BPS-Unnamed_3
Genes (1580): AADACL4, ABCB10, ABCC12, ABCC5, ABCG4, ABHD14A, ABHD5, ABI2, ABR, ACAN, ACAP3, ACE, ACKR3, ACOX2, ACTBL2, ACTN2, ACYP2, ADAM12, ADAM28, ADAMTS12, ADAMTS17, ADAMTS2, ADAMTSL2, ADD2, ADD3, ADGRB2, ADGRD1, ADGRL2, ADRA1A, AEBP2, AFAP1L2, AFF1, AFF3, AFG2A, AFP, AGAP1, AGAP9, AGBL1, AGBL4, AGO2, AGO3, AGR3, AHRR, AJAP1, AK4, AK7, AK9, AKAP13, AKT2, AKT3, ALDH1L2, ALOX5AP, ALS2, AMPH, AMY2B, ANAPC16, ANGPTL3, ANK1, ANK3, ANKH, ANKRD12, ANKRD17, ANKRD30B, ANKRD33B, ANKRD42, ANKRD44, ANKRD49, ANKRD6, ANO2, ANO3, ANO4, ANO7, ANTXR1, ANTXR2, ANXA13, AOAH, AOX1, AP2A1, AP2A2, AP3D1, APBA1, APBB2, APOBEC3A, AQP7, ARAP1, ARHGAP10, ARHGAP15, ARHGAP26, ARHGAP31, ARHGAP36, ARHGAP5, ARHGAP6, ARHGEF10, ARHGEF10L, ARHGEF12, ARHGEF18, ARHGEF19, ARHGEF28, ARHGEF7, ARID1B, ARLN, ARNT2, ARRB1, ARSB, ASAP2, ASB5, ASCC1, ASGR2, ASIC4, ASRGL1, ATE1, ATG10, ATG5, ATG7, ATIC, ATL2, ATP10A, ATP11B, ATP13A3, ATP2A3, ATP5F1A, ATP6V0A2, ATP6V1G3, ATP6V1H, ATP8A1, ATRNL1, ATRX, ATXN1, AUTS2, AWAT2, B3GALT4, BABAM2, BAIAP2L2, BARHL2, BASP1, BBS4, BBS9, BCLAF1, BEGAIN, BEND4, BEND7, BFSP2, BHLHE41, BICDL1, BIVM-ERCC5, BMAL1, BMP15, BMPER, BMPR1A, BMS1, BOP1, BPIFA2, BRAF, BRAT1, BRD8, BRDT, BRPF3, BRSK2, BSX, BTLA, BZW2, C13orf42, C1QL2, C1QTNF7, C1QTNF9, C1orf21, C20orf202, C3AR1, C6orf58, C8orf44-SGK3, C9orf153, CA13, CA5B, CACNA1G, CACNA2D3, CACNG6, CAPN5, CARD9, CARMIL1, CASC3, CASKIN1, CASP4, CASP8, CAVIN4, CBFA2T3, CBLN2, CBS, CBX3, CCDC102B, CCDC12, CCDC186, CCDC25, CCDC78, CCDC81, CCDC85C, CCDC88B, CCL14, CCPG1, CCR3, CCR5, CD164, CD274, CD70, CDC42EP4, CDCP1, CDH1, CDH18, CDH19, CDH20, CDH23, CDH4, CDH5, CDH6, CDIN1, CDK14, CDK6, CDK8, CDKAL1, CDX4, CELF4, CELSR1, CEMIP, CENPP, CENPT, CEP128, CEP170B, CEP192, CEP44, CEP55, CEP83, CFAP161, CFAP46, CFAP70, CGN, CGNL1, CHD1, CHD2, CHD7, CHD9, CHN1, CHRNA2, CHST2, CHST6, CINP, CLASP1, CLCN5, CLCN6, CLDN10, CLDN17, CLDN23, CLDN8, CLEC4C, CLEC4E, CLEC7A, CLIC6, CLIP4, CLMP, CLOCK, CLTCL1, CLYBL, CMTM8, CMYA5, CNFN, CNNM4, CNOT12, CNST, CNTN5, CNTNAP2, COBLL1, COG8, COIL, COL12A1, COL26A1, COL3A1, COL4A1, COL4A2, COL5A1, COMMD3, COMT, COPB1, COPS7B, CORIN, CORO2B, CPEB1, CPEB3, CPED1, CPNE4, CPNE5, CREB1, CREG2, CRIM1, CRMP1, CRYGS, CSDE1, CSGALNACT1, CSMD1, CSNK2A1, CST5, CTBP2, CTIF, CTLA4, CTNNA1, CTNNA2, CTNNA3, CTNNBIP1, CTSB, CTXN3, CUBN, CUL3, CUL9, CUTA, CUX1, CUX2, CWC27, CXCL14, CXCR4, CYBRD1, CYP27A1, CYP2D7, CYP51A1, DAB1, DAB2IP, DAGLA, DAOA, DAP, DAPK1, DAPP1, DAW1, DCAF5, DCAF8L2, DCDC2, DCLRE1C, DCP1B, DCTN3, DCTN6, DDA1, DDC, DDHD1, DDR2, DDX10, DDX60, DEDD2, DEF6, DEFB116, DELE1, DENND11, DENND1C, DENND2B, DENND4A, DENND5A, DENND6A, DGCR2, DGKG, DHRS7B, DIP2C, DIPK1B, DIPK1C, DIPK2B, DIS3L2, DISP1, DISP3, DLC1, DLG2, DLGAP1, DLGAP2, DMD, DMP1, DNAAF5, DNAH12, DNAH17, DNAH5, DNAH8, DNAJB7, DNAJC12, DNAJC5B, DNAJC6, DNALI1, DNASE1L2, DNM2, DNTT, DOCK7, DONSON, DPF3, DPH6, DPY19L4, DPYSL2, DRC7, DSC1, DSE, DST, DTNA, DUSP26, DYRK1A, DYSF, ECT2L, EDIL3, EDNRA, EEF2, EFHC1, EFHD1, EGFR, EGR1, EHBP1, EHD3, EIF4G3, ELAVL2, ELAVL4, ELF1, ELMO1, ELN, EMC2, ENOX1, ENTPD4, EPHA8, EPS8, ERC2, ERGIC1, ERI1, ERI3, ERICH1, ERLIN1, ESPN, ESPNL, ESRRB, ESYT2, ETAA1, EVI5, EXOC4, EYA2, EYS, FAF1, FAM107A, FAM107B, FAM110B, FAM149A, FAM174A, FAM174B, FAM186B, FAM20C, FAM227B, FAM234B, FAM53B, FAM81A, FARS2, FAS, FASN, FBLN2, FBRSL1, FBXL16, FBXL5, FBXO3, FBXO34, FCSK, FEZ1, FFAR3, FGD4, FGD6, FGF2, FGF7, FGFR1, FHIT, FLI1, FLT3, FMN1, FMN2, FN1, FNBP1L, FNIP2, FOLR2, FOXJ3, FOXN1, FOXN3, FOXO1, FOXP1, FOXP2, FPR1, FRAS1, FRMD6, FRMPD1, FRMPD2, FRMPD4, FRY, FSIP1, FSTL4, FUCA2, FXYD3, FYB1, FZD3, GABRA6, GABRB3, GABRP, GAD2, GAK, GALK2, GALNT1, GALNT15, GALNT2, GALNT3, GALNT5, GALNT8, GAREM1, GARIN3, GARRE1, GAS7, GATA6, GATD1, GBA3, GC, GCC2, GCNT2, GCSAML, GEN1, GIMAP2, GIMAP7, GJA1, GJC1, GKAP1, GLB1, GLB1L3, GLI2, GLI3, GLMP, GLT1D1, GLTP, GLYATL3, GNAI2, GNB4, GNRH1, GNRHR, GPBP1L1, GPC5, GPC6, GPHN, GPM6A, GPN1, GPN2, GPR19, GPR34, GPR63, GPRIN3, GRAMD1A, GRAP2, GRB10, GRHL2, GRID1, GRIK3, GRIK4, GRK3, GTPBP4, GUCD1, GUCY1A2, GUCY2D, GZMK, H6PD, HAUS6, HCAR1, HCRTR2, HDAC4, HDAC9, HDGFL2, HEATR1, HEATR5B, HECTD4, HGFAC, HGSNAT, HIBADH, HIPK4, HK1, HLA-F, HLA-G, HMGA2, HMGCLL1, HMGCS2, HNRNPH3, HOMER2, HOXB3, HOXD13, HS3ST3A1, HSDL1, HSH2D, HTR1F, HTR2B, HTR2C, HTR3D, HUWE1, HYCC1, HYCC2, HYKK, IARS2, IBSP, IDI1, IFT54, IFT57, IFT81, IGDCC4, IGF1R, IGFBPL1, IGLON5, IGSF1, IKZF1, IKZF2, IL16, IL1R1, IL21R, IL3, IL36R, IL5, IL6R, ILRUN, IMMP1L, ING4, INO80D, INPP4B, INPP5A, INPP5K, INS-IGF2, INSC, INSYN1, INTS10, INTS12, INTS6, INTS9, IPCEF1, IPO13, IPO7, IPO8, IQCF3, IQCJ, IQGAP2, IQSEC2, IQSEC3, IRAG2, IRAK2, IRF2, IRS1, ISM1, ITCH, ITGB2, ITIH4, ITM2A, ITPK1, ITPRID1, ITSN1, JAG1, JAK1, JAML, JARID2, JAZF1, JPH3, KANK1, KANK4, KANSL2, KAZN, KBTBD12, KCNAB2, KCNC1, KCNE1, KCNIP1, KCNK13, KCNMA1, KCNQ1, KCTD2, KDM1B, KDM2B, KDM4A, KEAP1, KHDRBS3, KIAA1217, KIAA1549L, KIF13A, KIF13B, KIF16B, KIF1A, KIF1B, KIF21A, KIF26B, KIFC1, KIRREL3, KIZ, KLF12, KLF13, KLHL2, KLHL29, KLHL30, KLK1, KMT2C, KMT2D, KNDC1, KRT10, KRTAP1-3, KRTAP19-1, KRTAP19-8, KRTAP21-3, KRTAP26-1, KRTAP27-1, KRTAP4-1, KRTAP9-9, L1CAM, LAMA2, LAMA4, LAPTM5, LARP7, LCA5, LDAH, LDB3, LDLRAD4, LEFTY1, LGI2, LGI3, LGSN, LHFPL2, LHFPL3, LHPP, LHX5, LIAS, LILRB4, LIMD1, LIN7A, LIN9, LIPJ, LLGL2, LMAN2, LMTK1, LONRF2, LOXHD1, LOXL1, LPA, LPIN1, LPP, LRBA, LRFN5, LRIG1, LRP1, LRP2, LRP8, LRRC20, LRRC26, LRRC49, LRRC66, LRRC7, LRRN4, LSS, LTBP1, LUZP1, LYN, LZTS1, MACF1, MACO1, MACROD2, MAD1L1, MAGEB17, MAGEL2, MAGI1, MAGT1, MAN1C1, MAP3K1, MAP3K13, MAPKAP1, MAPKAPK3, MASP1, MATN2, MBD5, MBNL2, MBP, MCC, MCF2L, MCM2, MCM4, MCOLN3, MCPH1, MCTP1, MCTP2, ME3, MECR, MED13L, MED15, MED21, MED26, MEF2B, MEGF10, MEGF6, MEGF8, MEIS1, MET, MEX3D, MGA, MGAT3, MGAT4C, MGMT, MICAL2, MICAL3, MME, MMP12, MMP15, MMP20, MOB1B, MOB2, MORC1, MPDZ, MPPED2, MRC2, MRPS30, MRTFB, MSL2, MST1R, MT1H, MTAP, MTCL1, MTF1, MTNR1B, MTREX, MUC13, MUC4, MUC5B, MUSK, MVB12B, MXD1, MXRA5, MYBPH, MYH11, MYH9, MYLK2, MYO16, MYO1B, MYO3A, MYO7A, MYPN, MYRIP, MYT1L, N4BP2, NACAD, NADSYN1, NALCN, NALF1, NAV2, NBEAL1, NBPF20, NBPF8, NCAM1, NCAPH, NCOA2, NCOR2, NDRG2, NEBL, NECAP1, NECTIN1, NEDD4L, NEK5, NEMF, NEURL1B, NEXMIF, NF1, NFASC, NGEF, NGFR, NIBAN1, NINJ2, NIPA1, NIPSNAP2, NKAIN1, NKX6-3, NLRC5, NLRP14, NLRP2, NMT1, NMU, NOCT, NOL4L, NOM1, NOTCH1, NPR2, NPR3, NR0B1, NR1H4, NR1I2, NR5A2, NRG1, NRG2, NRP2, NRXN3, NSD2, NSF, NT5C1B-RDH14, NT5C2, NTM, NTN5, NTNG2, NTRK3, NUAK1, NUCB2, NUMB, NUP35, NUP54, NUP58, NVL, NWD2, NXN, NXNL2, NYAP2, NYX, OLFM3, OLIG1, OMG, ONECUT3, OOSP2, OPCML, OPHN1, OR10H1, OR11G2, OR13C2, OR14I1, OR1J2, OR1L4, OR1N2, OR2G3, OR2T1, OR4C6, OR4L1, OR4N5, OR51T1, OR52I1, OR5M8, OR5V1, OR6B2, OR7D4, OR8A1, OR9Q1, ORM1, OSBP2, OSBPL10, OSBPL1A, OSBPL5, OSBPL6, OSBPL9, OTOS, OTUD4, P4HA1, PABPC1, PABPC3, PACSIN1, PAEP, PAFAH1B1, PAG1, PALD1, PALLD, PALM2AKAP2, PALS1, PARK7, PARL, PARN, PARVG, PAX2, PAX5, PAX7, PAX9, PBX1, PCDH9, PCDHA13, PCDHGA1, PCDHGA4, PCNT, PCNX4, PCSK6, PDE1C, PDE4B, PDE4D, PDE5A, PDGFRA, PDLIM1, PDZK1, PEBP4, PENK, PER2, PEX14, PGBD5, PGD, PGM3, PHACTR2, PHF14, PHF21B, PHF8, PHLPP2, PHTF2, PHYHIP, PID1, PIGU, PIK3CD, PIK3R4, PIK3R5, PIP4K2A, PIP5K1B, PITPNA, PITPNC1, PIWIL2, PKLR, PKNOX2, PLA2G6, PLA2R1, PLBD1, PLCB1, PLCL1, PLCZ1, PLD3, PLEC, PLEKHG1, PLEKHG5, PLEKHH3, PLEKHM2, PLEKHN1, PLIN5, PLK5, PLPBP, PLS1, PLS3, PLXDC1, PLXNA2, PLXND1, PMFBP1, PMP2, PMS1, PNMA8A, PNPLA5, POC1A, POC5, POLD1, POLRMT, POMT1, POU2F1, POU4F1, PPARG, PPIL3, PPM1H, PPP1R10, PPP1R12A, PPP1R1C, PPP1R21, PPP1R42, PPP1R7, PPP2R2A, PPP2R2C, PPP2R5C, PPP2R5E, PPP3CB, PPP3CC, PPP6R2, PPTC7, PRAME, PRAMEF1, PRDM1, PRDM15, PRDM16, PREX1, PRKAG2, PRKCH, PRKG1, PRKN, PRMT2, PRMT8, PROX1, PRR12, PRR4, PRRC2B, PRSS16, PRSS3, PSAPL1, PSD3, PSTPIP2, PTGER3, PTGR2, PTH1R, PTK2, PTK2B, PTMS, PTP4A1, PTPN14, PTPN5, PTPRN2, PTPRO, PTPRQ, PTPRS, PUM1, PUS10, PUS7L, PWP2, PWWP3B, PYHIN1, QKI, QRSL1, RAB11FIP4, RAB36, RAB3IP, RABEP1, RAD21, RAD50, RAD51B, RADIL, RALA, RANBP3, RAP1GAP2, RAPGEF5, RARS2, RASA2, RASA3, RASAL1, RASSF8, RBFOX3, RBM26, RBM44, RBM47, RBMS3, RBP7, RBPMS, RCAN3, RCOR1, RCSD1, RCVRN, RDX, REC8, RETN, RFESD, RFX4, RFX5, RFX6, RGS12, RGS17, RGS3, RGS6, RGS7, RHOBTB2, RHOH, RHOT1, RHOT2, RIMS2, RMDN3, RNF11, RNF185, RNF31, RNF4, RNPEP, ROBO1, ROCK1, ROR2, RORA, RPA3, RPIA, RPP30, RPRD1B, RPS6, RPS6KA2, RPTOR, RSF1, RSPRY1, RTF2, RTL3, RUNX1, RUNX1T1, RXFP1, RYR2, SACK1E, SACM1L, SAG, SAMD11, SAMD13, SAMD3, SAMD8, SAMD9L, SAP25, SARNP, SAT1, SAXO5, SCAND3, SCAPER, SCMH1, SCML2, SCN3A, SCN7A, SCN9A, SCRIB, SDE2, SDK1, SEC23B, SEC24D, SECISBP2L, SEMA3C, SEMA3D, SEMA3F, SEMA6A, SERPINA7, SERPINB7, SERPINI2, SETBP1, SEZ6L, SFSWAP, SFT2D1, SGMS2, SGPL1, SH2B2, SH3GL1, SH3KBP1, SH3TC1, SHB, SHISAL2A, SHOX2, SHPRH, SHROOM3, SIGLEC15, SIGLECL1, SIGMAR1, SIPA1L2, SIPA1L3, SIX6, SKIL, SLC10A7, SLC11A2, SLC16A7, SLC17A5, SLC18A2, SLC1A1, SLC22A4, SLC22A6, SLC25A10, SLC25A16, SLC26A11, SLC26A3, SLC29A1, SLC2A7, SLC35E2B, SLC35F1, SLC35F2, SLC35H1, SLC36A1, SLC38A4, SLC39A11, SLC41A3, SLC47A2, SLC4A7, SLC4A8, SLC6A3, SLC6A6, SLC7A2, SLC7A5, SLC9A1, SLC9A8, SLC9A9, SLIT1, SLN, SLURP1, SMARCA4, SMARCC1, SMC3, SMG6, SMIM10, SMIM3, SMOX, SMYD3, SNCAIP, SNED1, SNRPE, SNTG2, SNTN, SNX25, SOCS6, SOD2, SORBS1, SORBS2, SORCS2, SOX11, SOX21, SOX4, SOX6, SOX7, SPAG16, SPART, SPATA6, SPATS1, SPEG, SPEN, SPHKAP, SPICE1, SPIDR, SPINK2, SPINK6, SPIRE1, SPON1, SPON2, SPPL3, SPTBN1, SPTBN4, SRBD1, SRD5A3, SREK1, SRPRB, SRRM1, SSB, SSH2, SSR1, ST8SIA4, STAB1, STAG1, STAMBPL1, STARD13, STAT1, STATH, STAU2, STEAP2, STEAP4, STK3, STK32A, STK32C, STN1, STPG4, STX11, STX5, STXBP5, SUCO, SULT1B1, SUMO4, SUPT3H, SURF6, SVIL, SWAP70, SYN3, SYNE2, SYNJ1, SYP, SYT1, SYTL2, SYTL4, TACC1, TACC2, TACC3, TAFA1, TAFA4, TAFA5, TANC1, TANC2, TAP2, TAPT1, TAS2R1, TAS2R8, TASOR2, TBC1D14, TBC1D23, TBC1D24, TBC1D4, TBCCD1, TBCD, TBL1XR1, TBX1, TBX22, TBX5, TBXAS1, TC2N, TCERG1L, TCF4, TDRD9, TEC, TECTA, TEK, TEKT4, TELO2, TENM3, TENM4, TENT5B, TEP1, TERB2, TESMIN, TET2, TEX19, TEX29, TGFBR3, TGM3, THADA, THBS2, THSD7B, TIA1, TIAM1, TIFA, TINAGL1, TK2, TLE6, TLN2, TM9SF2, TM9SF3, TMBIM1, TMC3, TMCC1, TMCO2, TMEM101, TMEM108, TMEM176B, TMEM204, TMEM229B, TMEM260, TMEM266, TMEM38B, TMEM43, TMEM52B, TMEM59, TMOD2, TNFAIP1, TNFRSF11A, TNFRSF8, TNFSF11, TNFSF9, TNRC18, TNS1, TOM1L2, TOMM20, TOP2B, TOX, TP53I11, TP63, TPCN2, TPD52, TPO, TPST1, TRAF3IP3, TRAM1, TRAPPC9, TRARG1, TRH, TRIM11, TRIM24, TRIM26, TRIM43, TRIM5, TRIM55, TRIM60, TRIO, TRIT1, TROAP, TRPC3, TRPS1, TRPV2, TSBP1, TSGA10, TSNARE1, TSNAX, TSPAN10, TSPAN14, TSPAN15, TSPAN4, TSPAN8, TSPAN9, TTC21B, TTC28, TTC34, TTC7B, TTC9B, TTLL11, TTLL2, TTLL5, TUB, TUBA1A, TUBA8, TUG1, TULP4, TWNK, TYRP1, UBAC2, UBAP1, UBASH3B, UBD, UBE2V2, UBR4, UGT1A8, UNC5A, UNC5B, UNC5C, UNK, UPF1, UPK3A, UQCC3, USH1C, USH2A, USP19, USP20, USP34, USP35, USP43, USP47, USP54, UTRN, UTS2B, UXS1, VAC14, VANGL1, VAV2, VCP, VCPKMT, VEPH1, VEZT, VPS13D, VPS45, VPS50, VPS52, VPS54, VSTM2L, VSX2, VTI1A, VWA5A, VWA5B1, VWF, WASF3, WDFY2, WDFY4, WDR19, WDR49, WDR7, WDR76, WDR89, WHRN, WIPF3, WNK1, WNK2, WNK4, WNT11, WNT9A, WT1, XCL1, XDH, XIRP2, XKR6, XPO6, XPO7, XYLT1, YTHDC1, ZAP70, ZBED4, ZBTB16, ZBTB18, ZBTB7C, ZC3H3, ZC3H7A, ZC3HC1, ZCCHC24, ZCCHC7, ZDHHC18, ZFHX3, ZFHX4, ZFP92, ZFTA, ZFYVE28, ZIC1, ZIM3, ZMIZ1, ZMIZ2, ZMYM2, ZNF10, ZNF143, ZNF177, ZNF195, ZNF22, ZNF233, ZNF256, ZNF277, ZNF354A, ZNF410, ZNF43, ZNF431, ZNF502, ZNF516, ZNF521, ZNF527, ZNF559-ZNF177, ZNF585B, ZNF678, ZNF708, ZNF787, ZNF827, ZNF843, ZNF845, ZPBP, ZPR1, ZRANB1, ZSCAN10, ZSCAN30, ZSWIM4, ZXDA

Column: 13148_2019_725_MOESM3_ESM.xlsx-Supporting_data2_DMRs_of_BPAERI-Unnamed_3
Genes (1168): A2ML1, AAMDC, ABCC10, ABCC12, ABCF3, ABI3BP, ABRA, ACAN, ACYP2, ADAM12, ADAMTSL1, ADCK1, ADCK2, ADCYAP1, ADD2, ADGRE1, ADGRF1, ADGRF4, ADGRG3, ADPRH, ADTRP, AFF1, AFG1L, AFP, AGAP1, AGMO, AHI1, AJAP1, AK9, AKAP13, AKAP19, AKAP6, AKR1C1, AKT3, ALDH1A3, ALDH4A1, ALDH8A1, AMMECR1L, AMT, AMTN, ANGPT1, ANKDD1A, ANKFY1, ANKHD1, ANKIB1, ANKRD1, ANKRD13A, ANKRD17, ANKRD27, ANKRD30BL, ANKS1A, ANKS4B, ANO6, ANO7, ANTXR2, ANXA4, AOX1, AP2A1, APBA1, APBB1, ARFIP1, ARHGAP15, ARHGAP17, ARHGAP25, ARHGAP29, ARHGAP31, ARHGAP44, ARHGEF10L, ARHGEF12, ARHGEF15, ARHGEF17, ARHGEF9, ARID1A, ARID1B, ARL13A, ARL14EP, ARL3, ARL4A, ASAP2, ASB15, ASGR1, ASGR2, ASPG, ASPH, ASXL1, ATCAY, ATF6, ATF6B, ATF7IP, ATG14, ATG5, ATP11A, ATP5MC3, ATP6V1C2, ATP6V1E2, ATP6V1H, ATP8A2, ATXN1, AVPR2, BAIAP2, BAMBI, BANK1, BBS9, BCL2L14, BCO2, BEND7, BIN3, BIRC2, BMP2, BMPR1B, BNC2, BNIP2, BRCA2, BRIP1, BSG, BST1, C11orf42, C11orf65, C11orf91, C12orf42, C12orf56, C16orf46, C1QTNF7, C1RL, C1orf174, C2orf66, C2orf72, C6, CA3, CACNA1C, CACNA1D, CACNA1F, CACNA1I, CACNA2D3, CALN1, CAMTA1, CARD18, CARD6, CARS1, CASZ1, CATSPERE, CBFA2T2, CBLN1, CBLN2, CC2D2A, CCDC146, CCDC148, CCDC171, CCDC178, CCDC18, CCDC30, CCDC54, CCL28, CCND3, CCNY, CCR6, CD28, CD44, CD53, CD86, CDC14C, CDC25B, CDH10, CDH11, CDH12, CDH20, CDH23, CDK6, CDKAL1, CELA2A, CELF5, CEP104, CEP290, CEP85, CERKL, CERS5, CFAP157, CFAP58, CFAP70, CFAP74, CFAP91, CGN, CHAD, CHD2, CHD5, CHN2, CHODL, CIAPIN1, CIMAP1B, CKAP4, CLCN5, CLEC12A, CLEC1B, CLIC5, CLIP4, CLXN, CLYBL, CMBL, CNNM2, CNOT1, CNR1, CNTN4, CNTNAP5, COA6, COBL, COL12A1, COL23A1, COL5A2, COL5A3, COL8A1, COLEC11, COLEC12, COMTD1, COPA, COX20, CPA5, CPEB1, CPEB3, CPED1, CPLX4, CPNE4, CPT1A, CRABP1, CRACD, CREB5, CREBBP, CREBL2, CRIM1, CRISP1, CRTAC1, CRYL1, CSF1R, CSMD1, CSNK1E, CTDP1, CTIF, CTNNA2, CTNNBIP1, CTNNBL1, CUBN, CUEDC1, CUL7, CXADR, CXorf38, CYP4B1, CYP7B1, DAB2, DCAF5, DCBLD2, DCC, DCPS, DCUN1D5, DDX10, DDX4, DDX6, DEFA4, DEFB104B, DENND4C, DEPTOR, DERA, DGKK, DIAPH2, DIO2, DIPK1A, DIXDC1, DLG1, DLGAP1, DLGAP2, DMD, DMTN, DNAAF11, DNAH12, DNAH17, DNAH9, DNAJB1, DNAJC16, DNM1L, DOCK10, DOCK3, DOCK5, DOCK7, DONSON, DOP1B, DPF3, DPY19L1, DPYS, DRAM1, DRC1, DRC7, DRD2, DRD3, DSP, DUS2, DUSP22, DVL1, DYNC1I1, DYNLRB2, DYRK2, DYSF, DYTN, EBF1, EDIL3, EFHB, EFNA5, EFR3A, EGFR, EHF, EIF4G3, ELAVL2, ELMO1, ELOVL5, EMID1, EML6, EMP1, ENOPH1, ENPP1, EPAS1, EPB41, EPB41L5, EPHA10, EPM2A, EPN2, EPS8, ERCC5, ERG, ERN1, ESR1, ETFA, ETNK2, ETS1, ETV6, EVI5, EXT2, F11, F2RL1, FAF1, FAIM, FAM110B, FAM13C, FAM149A, FAM151A, FAM184B, FAM194C, FAM234A, FAM24A, FARP2, FARS2, FAT4, FBXO16, FCRL4, FEZ2, FGF2, FGGY, FGR, FHAD1, FHOD3, FIBIN, FKBP1A, FLI1, FLNB, FLVCR2, FMN2, FMNL2, FMNL3, FNDC1, FNDC3B, FOSB, FOXC1, FOXC2, FOXF2, FOXN3, FOXO4, FOXP1, FRAT2, FRMD4A, FRS2, FRY, FSTL1, FSTL5, FTO, FTSJ1, FUT8, FYB1, FYN, FZD10, GAB2, GABRE, GABRG3, GABRP, GALNT18, GALNT5, GALNT7, GALNT9, GAREM1, GARIN3, GART, GATB, GBP4, GCNT2, GDA, GDPD5, GFRA2, GGCX, GIMAP1, GJB3, GLCCI1, GLUD1, GLUD2, GLYAT, GMEB1, GNAL, GNAO1, GNAQ, GNRH1, GNS, GOT1, GPC3, GPC6, GPD1L, GPHB5, GPR15LG, GRAP2, GREB1, GREM2, GRID1, GRIK4, GRK3, GRK5, GRM3, GRM5, GRTP1, GSAP, GSN, GSTCD, GUK1, HAP1, HAUS5, HAVCR1, HCLS1, HDAC4, HDAC9, HECW2, HERC2, HIBCH, HIP1, HIVEP2, HLA-DQB1, HLCS, HMGCL, HMGN5, HMGXB3, HNRNPU, HPN, HS6ST1, HSD17B12, HSP90AA1, HSPG2, HTR7, HYLS1, ICA1, ID4, IDO2, IDUA, IFFO2, IFI44, IFIT1B, IFNA2, IGF1, IGF2BP3, IGFBP4, IGFBP5, IGSF1, IGSF9B, IKZF1, IKZF2, IL1RAPL1, IL1RN, IL22RA1, IL38, ILF2, ILRUN, INPP5A, INSIG1, IRGC, ITFG1, ITGA11, ITIH2, ITIH6, ITPK1, ITPR2, JAKMIP1, JARID2, JCAD, KCNA4, KCNH5, KCNJ6, KCNMA1, KCNQ1, KCNQ3, KCTD1, KCTD5, KDM2A, KDM3A, KDM5A, KIAA0513, KIAA0825, KIF17, KIF18B, KIF1A, KIF24, KIF26B, KIF6, KIF7, KIFAP3, KISS1, KL, KLF12, KLHDC8A, KLHL13, KLHL18, KLHL27, KNDC1, KNTC1, KRABD2, KRABD3, KRT27, KRT37, KRTAP19-2, KRTAP20-2, KRTAP3-1, KTN1, L3MBTL1, LAMA3, LAMB1, LAMP2, LDAF1, LDLRAD3, LDLRAD4, LEPR, LETM2, LHX3, LHX5, LILRA4, LIMCH1, LIN54, LMO7, LMTK1, LPAR6, LPGAT1, LRMDA, LRP12, LRRC1, LRRC3C, LRRC69, LRRFIP1, LRRTM4, LSAMP, LTA4H, LTBP1, LTBP2, LTV1, LYPD5, LYRM2, LZTFL1, MACF1, MACROD2, MADD, MAFA, MAGEB1, MAGEC2, MAGI1, MAML2, MAML3, MANBA, MAP2K4, MAP3K7CL, MAP4, MAP4K4, MAP4K5, MAP7D3, MAPK1, MAPK4, MAPKBP1, MAPRE3, MAU2, MCC, MCF2L2, MCM3AP, MCMDC2, MCTP1, MDGA2, MEF2C, MEGF6, MEIS2, METAP1D, METTL24, MGAT4C, MGMT, MICA, MICAL2, MIIP, MINAR1, MINDY4, MLIP, MLKL, MLLT6, MMP19, MMP9, MOB2, MOBP, MOG, MOGAT3, MPDZ, MPEG1, MPL, MROH7, MRPL21, MRPS11, MRPS6, MRRF, MS4A5, MSC, MSI2, MTUS2, MUC13, MUC16, MUC4, MYH15, MYL4, MYO15B, MYO16, MYO18B, MYO1D, MYO3B, MYOM2, NAV2, NAXD, NBAS, NBEA, NCAM1, NCAM2, NCAPH2, NCEH1, NCMAP, NCOR2, NDC1, NDST1, NDUFAF6, NELL2, NETO1, NEURL1, NFATC1, NFATC3, NFYC, NHERF1, NHSL2, NID2, NIN, NIPBL, NKX2-6, NKX6-1, NLK, NOL4, NOP58, NOSTRIN, NOTCH4, NOX1, NPAS3, NPEPPS, NPNT, NPPA, NPS, NPTX1, NPY2R, NRG1, NRG2, NRXN1, NRXN3, NSMCE2, NSUN2, NSUN7, NTNG2, NTRK2, NTS, NUBPL, NUCKS1, NUDCD3, NUP93, NUP98, NVL, NXN, OBSCN, OCA2, OLFML2B, OOSP2, OPCML, OR10G7, OR10H3, OR10K1, OR11H6, OR1A2, OR1E1, OR2B6, OR2D3, OR2H1, OR2H2, OR2L13, OR2L3, OR2M2, OR2T11, OR4K1, OR4K13, OR4L1, OR56B1, OR5AK2, OR5AR1, OR5C1, OR5I1, OR6B2, OR8H1, OR9A4, OSBPL1A, OSBPL9, OSCP1, OTUD4, P2RX1, P3H2, PABPC4, PADI4, PAFAH1B1, PALLD, PALMD, PARD3, PARP14, PARP15, PATJ, PAX6, PBX1, PBX3, PCCA, PCDH10, PCDH20, PCDHGB2, PCGF3, PCNX2, PCSK1, PCYT1B, PDE4D, PDGFRA, PDGFRL, PDZK1IP1, PDZRN3, PEMT, PERP, PEX14, PFKFB1, PGA5, PGAP4, PGBD5, PGK1, PHACTR2, PHC2, PHOX2A, PHYH, PID1, PIGH, PIGL, PIGV, PIK3AP1, PIK3C2G, PIK3CB, PIK3R3, PIK3R4, PISD, PKHD1, PLAU, PLB1, PLCB1, PLCG2, PLCL1, PLCXD2, PLEKHA5, PLEKHG1, PLEKHM3, PLET1, PLK5, PLN, PLPBP, PLSCR5, PLXNB1, PLXNC1, PMVK, PNP, PNPLA6, POC1B, POLA1, POLR1A, POMGNT2, POMT1, POU4F2, POU6F2, PPA2, PPARGC1A, PPFIA1, PPFIBP1, PPP1R12C, PPP1R16B, PPP1R1C, PPP1R21, PPP2R2A, PPP2R2B, PPP2R5C, PRDM11, PRDM16, PRDM2, PRG2, PRIMA1, PRIMPOL, PRKAR1B, PRKCH, PRKG2, PRMT3, PROKR2, PROM1, PRPF18, PRPS2, PRR16, PRR5L, PSME3IP1, PTF1A, PTGS1, PTK2B, PTN, PTPN3, PTPRD, PTPRJ, PTPRN2, PUM2, PUS3, PXDN, PXDNL, PXK, QTMAN, R3HDM1, RAB30, RAB3GAP1, RAB3IP, RAD21, RADIL, RALB, RALYL, RAPGEF4, RASGEF1C, RASGRP1, RASSF2, RAX, RBFOX3, RBL2, RBM20, RBM47, RBMS1, RBP3, RCAN2, RCN1, RCVRN, RDH12, RDH16, RELN, RERE, REXO2, RFX3, RGS1, RHEX, RHOBTB3, RHOF, RIMS1, RIMS3, RIPOR2, RLF, RLN3, RNF13, RNF216, RNF43, RNPC3, RNPEP, ROBO1, ROR2, ROS1, RPAP3, RPL27A, RPL5, RPS6KA2, RPUSD1, RSRC1, RWDD1, RYR2, S100PBP, SALL1, SAMD11, SAMD4A, SAMSN1, SATB2, SCAF11, SCAPER, SCARA3, SCN2A, SCN4A, SCYL3, SDK1, SEC14L4, SEMA6A, SEMA6D, SERPINB6, SETBP1, SEZ6L, SFTPB, SGIP1, SGK1, SGTA, SH3BP2, SH3BP4, SH3KBP1, SH3RF3, SH3TC2, SHANK1, SHISA7, SHMT1, SHROOM2, SIPA1L1, SIPA1L3, SKA1, SKP2, SLBP, SLC12A4, SLC14A2, SLC15A4, SLC16A1, SLC17A4, SLC1A1, SLC22A2, SLC23A1, SLC25A2, SLC26A5, SLC29A3, SLC2A5, SLC2A9, SLC35D4, SLC44A5, SLC45A4, SLC4A4, SLC66A2, SLC6A2, SLC71A1, SLFN12, SLIT1, SLITRK1, SLITRK6, SLX4, SMAD1, SMARCA2, SMARCD3, SMC4, SMYD3, SNAP47, SNAPIN, SNTG1, SNTG2, SNX10, SNX19, SNX29, SORBS1, SORCS2, SORL1, SOX5, SOX6, SOX7, SP3, SP9, SPATA12, SPMIP3, SPMIP4, SPMIP6, SPPL2B, SPRR1B, SPSB1, SRRM1, SSTR2, ST6GALNAC5, ST8SIA4, STARD9, STAT2, STAT4, STK10, STK17B, STK24, STK32B, STK35, STT3A, STX19, STX1A, STXBP6, SUGCT, SULT1B1, SVIL, SYN3, SYNE1, SYNE3, SYNPO, SYNPO2L, SYNRG, TAF12, TAF1L, TANC1, TARS3, TAS2R16, TBC1D22A, TBC1D3H, TBC1D9, TBCC, TBCEL, TBX20, TCEANC, TCF7L1, TDG, TEC, TEK, TEKT2, TEKT4, TENM2, TFEC, TFIP11, TFPI, TFR2, TGM1, TGM3, TGM5, TIAM1, TIMD4, TIMELESS, TINAGL1, TJP2, TK2, TLR1, TM4SF20, TMC1, TMEM120B, TMEM123, TMEM126A, TMEM132E, TMEM230, TMEM232, TMEM252, TMEM272, TMEM35A, TMEM59, TMEM94, TNFAIP3, TNFRSF13B, TNFRSF8, TNFRSF9, TNR, TNRC18, TNXB, TOX, TP63, TPO, TPST2, TRAK2, TRDMT1, TRDN, TRERF1, TRIM11, TRIM16, TRIM2, TRIM44, TRIML2, TRIP12, TRMT10A, TRPM8, TRPV6, TSGA10IP, TSKS, TSPAN18, TSPAN5, TSPAN9, TSPO, TTBK1, TTC17, TTC7B, TTN, TUBGCP5, TULP4, TUT7, UAP1L1, UBE2E1, UBE2E2, UBE2H, UCK2, UCP3, UGT1A1, UGT1A10, UGT3A2, UNC13A, UNC13C, UNC79, UNCX, UROC1, USP25, USP28, USP53, USP9Y, UST, UTS2B, UXS1, VASH1, VGLL4, VPS33B, VRK3, VSNL1, VWA5B1, VWA8, WARS1, WDFY2, WDR17, WDR49, WNT2B, WNT5B, WNT7A, WRAP73, WRN, WWOX, XKR4, XKR6, XRCC6, XYLT1, YY1, ZBED4, ZC3H12B, ZC3HAV1L, ZCCHC17, ZCCHC7, ZDHHC21, ZFR, ZMIZ1, ZMYM4, ZNF106, ZNF117, ZNF14, ZNF208, ZNF280D, ZNF326, ZNF329, ZNF385D, ZNF41, ZNF423, ZNF445, ZNF48, ZNF532, ZNF546, ZNF559-ZNF177, ZNF648, ZNF667, ZNF692, ZNF701, ZNF746, ZSCAN16, ZSCAN5A, ZXDA

Column: 13148_2019_725_MOESM3_ESM.xlsx-Supporting_data2_DMRs_of_BPFERI-Unnamed_3
Genes (1077): A3GALT2, AACS, AADACL3, AAK1, AATF, ABCA1, ABCC3, ABLIM1, ABR, ABTB2, ACAD10, ACKR4, ACLY, ACOX2, ACSL3, ACTN1, ADAM12, ADAM19, ADAMTS10, ADAMTS19, ADAMTSL1, ADARB2, ADCY6, ADD2, ADGRA2, ADGRB1, ADGRB3, ADGRD1, ADI1, ADK, ADORA1, ADTRP, AFF2, AFF3, AFTPH, AGAP1, AGMO, AGO2, AHCYL2, AIM2, AK9, ALDH3A2, ALDH3B1, ALDH3B2, ALPK2, AMN, AMPH, ANAPC16, ANGPT4, ANK1, ANK3, ANKDD1A, ANKHD1, ANKRD11, ANKRD12, ANKRD17, ANKRD18B, ANKRD24, ANKRD28, ANKRD34B, ANKRD50, ANKRD6, ANO1, ANO3, ANP32A, AOX1, AP2A2, APCDD1L, APOA5, APOBEC2, APP, ARF6, ARHGAP20, ARHGAP21, ARHGAP40, ARHGAP42, ARHGEF10L, ARHGEF12, ARHGEF28, ARHGEF4, ARID1A, ARID1B, ARIH2, ARL16, ARSB, ARSH, ARVCF, ASAP2, ASB18, ASL, ASPH, ATF6B, ATG4B, ATL2, ATP13A5, AUTS2, AVPR2, AXIN2, B4GALNT3, B4GALT4, BAHCC1, BAIAP2, BARX2, BCAR3, BCL2, BCL2L12, BCL9, BCOR, BEAN1, BEST2, BICD2, BMP6, BMPR1A, BMPR1B, BNC2, BNIPL, BORCS5, BRPF3, BTBD1, BTBD3, BUB3, BUD13, C16orf96, C19orf81, C1QL3, C1QL4, C1orf94, C20orf202, C20orf203, C2CD2L, C5orf58, C6orf52, C9orf50, C9orf57, CABIN1, CACNA1D, CACNA1H, CACNA2D2, CACNA2D4, CAMTA1, CAPN2, CAPN8, CARD8, CARS2, CASR, CASS4, CBFA2T2, CBFA2T3, CCDC102B, CCDC178, CCDC82, CCDC85C, CCDC88C, CCL21, CCND3, CCNP, CD109, CD209, CD226, CD34, CD86, CDAN1, CDC42EP1, CDCP1, CDH1, CDH10, CDK10, CDKAL1, CDS2, CDYL, CELF5, CELSR1, CENPT, CEP162, CEP250, CFAP251, CFAP61, CFHR3, CHD7, CHMP3, CHMP7, CHODL, CHRNA4, CHRNB3, CIAO2A, CLCN6, CLDN10, CLDN11, CLEC12A, CLEC16A, CLEC5A, CLEC6A, CLK1, CLTRN, CLXN, CMIP, CNBD2, CNNM4, CNOT1, COBL, COBLL1, COG2, COL12A1, COL25A1, COMMD1, COMT, COPA, COX7B2, CPA4, CPE, CPEB3, CPNE6, CPNE7, CPVL, CRIM1, CRIP2, CRPPA, CRYM, CSGALNACT1, CSMD1, CSNK1D, CTBP1, CTIF, CTNNA2, CTNNBIP1, CUL4A, CUL7, CUX1, CWC22, CWF19L2, CWH43, CX3CL1, CYB5R2, CYBC1, CYP2B6, CYP4F12, CYP4F22, CYRIB, D2HGDH, DAB1, DAB2IP, DACT1, DACT2, DCAF12L2, DCBLD2, DCHS2, DCLK3, DDX55, DDX60, DENND4C, DES, DGCR2, DGKD, DGKG, DGKK, DHCR24, DHX16, DIP2C, DIPK1A, DIS3L2, DLEU7, DMAP1, DMD, DNAH1, DNAJC15, DNER, DNM1L, DNM2, DNM3, DNMT3B, DOCK9, DOK2, DOT1L, DPPA3, DRC11, DTNB, DUSP16, DYNC2I1, DYRK1A, DYSF, EAF1, EBF1, EBF3, EEF1A2, EEPD1, EFEMP1, EFNA2, EGR1, EGR4, EHBP1L1, EHD1, EIF3B, EIF3H, EIF4E2, EIF4G3, ELF1, ELF2, ELFN1, ELMO1, ENTPD1, ENTREP1, EPB41L2, EPB41L5, EPHB3, EPHX3, EPPK1, ERC1, ERC2, ERICH1, ESYT3, ETFA, EVL, EXOC4, F13A1, FAAH2, FABP12, FAF1, FAHD1, FAM111A, FAM135A, FAM156A, FAM193B, FARP1, FARP2, FAT4, FBXL20, FBXO11, FBXO16, FCHSD2, FGF14, FGF9, FHL2, FHOD3, FIBCD1, FIG4, FILIP1, FKBP1B, FLNB, FLT3, FLVCR2, FMN2, FMNL1, FOXI3, FOXK1, FOXN3, FOXO3, FPR2, FRMD4B, FTO, FTSJ1, FUBP1, FUS, FUT8, FYCO1, FZR1, GALC, GALNT18, GALNT9, GBA3, GDPD2, GFRA4, GIGYF2, GIMAP1, GJB4, GLCCI1, GLI4, GLIS1, GLYATL3, GLYCTK, GMDS, GNB1, GOLGA3, GOLGA7B, GPC3, GPC5, GPC6, GPKOW, GPNMB, GPR108, GPR153, GPR55, GPRASP3, GRM5, GSN, GTF2B, GTF2F2, GUCY2F, GULP1, HACD4, HAPLN2, HBB, HCFC1, HCLS1, HCRTR1, HDAC4, HDAC9, HDDC3, HEG1, HELZ2, HEXD, HIP1, HIPK2, HLA-C, HLCS, HLX, HMBOX1, HMGA2, HMGXB3, HOOK3, HOXC8, HOXD3, HPCAL1, HR, HS3ST6, HSP90AB1, HSPG2, HTR4, IDH3A, IDO2, IDUA, IGF1R, IGF2BP3, IGF2R, IGFBPL1, IGSF6, IL36RN, IL37, IL5RA, IMMP2L, INPP5A, INSR, IQSEC3, IRS2, ITGAE, ITPK1, ITPR2, JAG2, JARID2, JSRP1, KATNAL2, KCNC1, KCNIP3, KCNJ6, KCNK3, KCNMA1, KCNQ1, KCNQ2, KCP, KDM5B, KHDRBS3, KIF13B, KIF19, KIF23, KIF26B, KLC2, KLHL21, KLHL29, KLHL31, KLK12, KMO, KMT2D, KRT84, KRTAP19-2, KRTAP3-2, KRTAP8-1, LACTB2, LAMA4, LANCL2, LARGE2, LCOR, LDB2, LDB3, LDLRAD1, LGALS13, LHFPL2, LHX5, LILRB4, LIMCH1, LINGO3, LIPC, LIPI, LMAN1L, LMF1, LMLN, LMO7, LMTK1, LMX1B, LOC728743, LONRF1, LOXL2, LPAR3, LRATD1, LRFN1, LRMDA, LRP5, LSP1, LST1, LUC7L2, M1AP, MAD1L1, MADD, MAGED1, MAGEH1, MALL, MALSU1, MAMDC2, MAML3, MAMSTR, MAN1C1, MAP3K7CL, MAP4, MAP4K1, MAPDA, MAPK10, MAPKAP1, MAST4, MATN2, MB, MBD6, MBNL2, MBOAT1, MBOAT2, MCM7, MCM9, MCOLN2, MCTP2, MDGA2, MEAK7, MED12, MEGF11, MEIS1, MET, METRNL, METTL1, METTL8, MEX3B, MGAT4B, MGAT4C, MGMT, MIER2, MIMS1, MKI67, MLIP, MMP14, MMP19, MMP3, MOB3B, MORF4L2, MPEG1, MPPED2, MPST, MROH5, MRPS11, MS4A3, MSGN1, MSR1, MTAP, MTHFD2L, MUC2, MUC20, MUC6, MYBPC1, MYH9, MYL11, MYL3, MYLK, MYLK4, MYO18A, MYO1D, MYO3B, MYO6, MYT1L, NACC2, NALCN, NAP1L2, NAV2, NCALD, NCAM2, NCK1, NCLN, NCOR1, NDC80, NDRG2, NDRG4, NDUFA13, NDUFS6, NETO2, NFATC1, NFATC3, NFIC, NGLY1, NHEJ1, NHLH2, NHSL2, NIPAL2, NLGN4X, NLRX1, NNMT, NOL6, NOTCH1, NPBWR1, NPFFR1, NR1I2, NR6A1, NRG1, NRP2, NRXN1, NSD2, NSF, NSG1, NSUN6, NTM, NTNG2, NUP42, NUP88, NXN, NXPE1, OBP2A, OBSL1, ODF2, OIT3, OLFM1, OR1E1, OR1K1, OR2L13, OR2L2, OR2M4, OR3A2, OR4A5, OR4D10, OR51A4, OR51B2, OR51B4, OR52A1, OR52E6, OR52N1, OR5AS1, OR5B12, OR5H6, OR5M9, OR5T2, OR6C75, OR7G2, OR8B12, OR8U8, OR9G9, OSBPL5, OSBPL8, OSTM1, OTUD5, P3H1, P3H2, PABPC4, PABPC4L, PACC1, PALM2AKAP2, PAMR1, PANX1, PATL1, PAX5, PAX7, PAX8, PC, PCCA, PCDH9, PCDHAC2, PCDHGB3, PCM1, PCMTD1, PCSK6, PDC, PDCD6, PDE4D, PDE8A, PDE8B, PDGFRA, PDLIM1, PDLIM5, PDLIM7, PDP2, PDZD4, PEBP4, PELI2, PER3, PEX16, PFKFB1, PFKFB4, PGK2, PHB1, PHKB, PHLDB1, PHTF2, PID1, PIDD1, PIGC, PIGL, PIK3C2A, PIK3R4, PIKFYVE, PITHD1, PITRM1, PIWIL2, PKNOX1, PLBD2, PLCXD2, PLEKHA5, PLIN5, PLOD1, PLXNB1, PMF1, PNLIPRP2, PODNL1, POGLUT3, POLR2C, POU2AF2, POU5F1, PPAN-P2RY11, PPFIA2, PPFIA4, PPHLN1, PPM1B, PPM1F, PPP1R9A, PPP2R2D, PPP4C, PRDM11, PRDM16, PRDM2, PRDM6, PRKCZ, PRP4K, PRRX2, PRX, PSMB1, PSMB2, PSMB3, PSTPIP2, PTGER1, PTGES, PTGIS, PTH2, PTK2, PTK2B, PTP4A2, PTPN4, PTPRD, PTPRJ, PTPRN2, PUDP, PXDN, PXK, PYCR3, QTGAL, R3HDM2, RAB11FIP1, RAB3GAP2, RAB5B, RAD51B, RAG2, RAI1, RALBP1, RANBP9, RAP2A, RAPGEF1, RAPGEF4, RAPGEF5, RASAL1, RASAL2, RBFOX1, RBFOX3, RBM47, RBM5, RBMS1, RBMS3, RERE, RFX2, RGS10, RHOF, RIT2, RNF121, RNF213, RNF220, RNH1, ROBO2, RPH3AL, RPL39, RPN1, RPP30, RPS24, RPS25, RPS6KA2, RPS9, RRP1, RTN4, RTP1, RUNX2, S100G, S100PBP, SACS, SAMD12, SAMD4A, SAMSN1, SAR1B, SCAPER, SCARA5, SCARB1, SCEL, SCG3, SCRG1, SCRT1, SDC3, SDCBP, SDK1, SEC24C, SEC24D, SELENOV, SEMA4F, SERPINA9, SERPINB10, SERPINB7, SETD1B, SETD5, SFI1, SFTPB, SGCD, SGIP1, SH2B2, SH2D7, SH3BP4, SH3TC1, SHANK3, SHROOM2, SHROOM3, SHTN1, SIDT1, SIK3, SIL1, SLAIN2, SLC12A7, SLC16A3, SLC16A4, SLC17A1, SLC1A7, SLC22A17, SLC24A5, SLC25A25, SLC25A42, SLC27A4, SLC29A3, SLC2A8, SLC30A2, SLC35B4, SLC38A10, SLC38A6, SLC44A5, SLC49A3, SLC4A2, SLC60A2, SLC6A20, SLC6A5, SLC9A3, SLFN12L, SLIT3, SLN, SMARCA2, SMC4, SMCO2, SMG7, SMU1, SMYD2, SMYD3, SNCAIP, SNPH, SNRNP200, SNX3, SNX9, SOD1, SORBS2, SOX5, SOX6, SP3, SPACDR, SPAG9, SPATA17, SPATA20, SPCS2, SPCS3, SPECC1, SPEM1, SPON2, SPP2, SPTBN2, SPTBN5, SRBD1, SRGN, SRRM3, SS18L1, SSNA1, SSR4, ST18, ST6GALNAC6, STARD13, STIM1, STK11IP, STRADA, STX18, STX2, STX8, SVOP, SYBU, SYCE1, SYK, SYNE3, SYNGAP1, SYT14, SYT7, TAF1L, TAF4, TAFA4, TAFA5, TALDO1, TAS2R19, TBC1D20, TBCCD1, TBL1X, TBL3, TBX18, TBXA2R, TCEANC, TCF7L1, TCHH, TEAD1, TENM3, TENT4A, TESC, TEX15, TEX44, TFCP2L1, TFDP2, TGFBRAP1, THOP1, THSD4, TIMM50, TMEM123, TMEM145, TMEM14C, TMEM150B, TMEM151A, TMEM156, TMEM178B, TMEM200B, TMEM266, TMEM71, TMPRSS15, TNFSF12, TNN, TNRC6B, TNS1, TOM1L2, TOMM40, TOR1A, TP53BP2, TP73, TPO, TPRN, TPST2, TRABD2B, TRAF3, TRAP1, TRAPPC9, TRDN, TRIM14, TRIM26, TRIM33, TRIM43, TRIM71, TRIP12, TRMT44, TRMT9B, TRPC4AP, TRPM6, TRRAP, TSBP1, TSLIG3B, TSPAN4, TSPAN9, TTC13, TTC14, TTC16, TTC17, TTC21A, TTC39A, TTC7A, TTN, TUT4, TWIST2, TXNRD2, TYR, TYRO3, TYRP1, UAP1L1, UBA52, UBAP1, UBE2G1, UBR1, UBR2, UCN2, UGT3A1, UHRF1, UHRF2, UNC13C, UNC5D, UPB1, UQCC3, UROS, USP10, USP35, UTP20, VEGFC, VEZT, VN1R1, VPS53, VSIG1, VSTM2A, VWA8, WDFY3, WDR19, WDR41, WDR89, WDR90, WFS1, WNT2B, WNT3, WWC3, WWP2, XIRP2, XPC, XPNPEP3, YAP1, YBX3, YLPM1, ZBTB45, ZBTB46, ZBTB48, ZC3H12B, ZC3HC1, ZCCHC13, ZCCHC14, ZCCHC7, ZFHX4, ZFP41, ZFP82, ZFTA, ZMPSTE24, ZNF124, ZNF157, ZNF20, ZNF207, ZNF208, ZNF248, ZNF292, ZNF302, ZNF329, ZNF33A, ZNF445, ZNF488, ZNF536, ZNF546, ZNF664-RFLNA, ZNF683, ZNF691, ZNF710, ZNF793, ZNF8, ZNF800, ZNF891, ZSCAN23
